Paper: PMC12583269
Source: Rummagene, which extracts columns of genes from supplementary tables. Genes are given as human symbols even where the study used another organism, and not in the table's order.

Column: 262_2025_4197_MOESM1_ESM.docx-2-Molecule
Genes (9): CD27, CD274, CD28, CD40, CTLA4, ICOS, PDCD1LG2, TNFRSF18, TNFRSF4

Column: 262_2025_4197_MOESM1_ESM.docx-2-Alternative_Names
Genes (7): CD27, CD40, CTLA4, ICOS, LAG3, PDCD1, TNFRSF18

Column: 262_2025_4197_MOESM1_ESM.docx-3-Gene
Genes (392): ABCF1, ADGRE5, ADORA2A, AIF1, AKT1, ALOX15B, ARG1, AXL, B3GAT1, BAGE, BATF, BCL2, BCL2L11, BCL6, BRCA1, BRCA2, BST2, BTLA, BUB1, C1QA, C1QB, CA4, CBLB, CCL17, CCL18, CCL2, CCL20, CCL21, CCL22, CCL3, CCL4, CCL5, CCNB2, CCR1, CCR2, CCR4, CCR5, CCR6, CCR7, CD14, CD160, CD163, CD19, CD1C, CD1D, CD2, CD209, CD22, CD226, CD244, CD247, CD27, CD274, CD276, CD28, CD33, CD37, CD38, CD3D, CD3E, CD3G, CD4, CD40, CD40LG, CD44, CD47, CD48, CD52, CD53, CD6, CD63, CD68, CD69, CD70, CD74, CD79A, CD79B, CD80, CD83, CD86, CD8A, CD8B, CDK1, CDKN2A, CDKN3, CEACAM1, CEACAM8, CIITA, CIMAP2, CLEC4C, CMKLR1, CORO1A, CRTAM, CSF1R, CSF2RB, CTAG1B, CTAG2, CTLA4, CTSS, CX3CL1, CX3CR1, CXCL1, CXCL10, CXCL11, CXCL13, CXCL8, CXCL9, CXCR2, CXCR3, CXCR4, CXCR5, CXCR6, CYBB, DGAT2, DMBT1, EBI3, EFNA4, EGFR, EGR2, EGR3, EIF2AK2, ENTPD1, EOMES, FAS, FASLG, FCER1G, FCGR1A, FCGR2B, FCGR3A, FCGR3B, FCRLA, FOXM1, FOXO1, FOXP3, FUT4, FYB1, G6PD, GADD45GIP1, GAGE10, GAGE12J, GAGE13, GATA3, GBP1, GNLY, GPR18, GRAP2, GUSB, GZMA, GZMB, GZMH, GZMK, HAVCR2, HERC6, HGF, HIF1A, HLA-A, HLA-B, HLA-C, HLA-DMA, HLA-DMB, HLA-DOA, HLA-DOB, HLA-DPA1, HLA-DPB1, HLA-DQA1, HLA-DQA2, HLA-DQB2, HLA-DRA, HLA-DRB1, HLA-E, HLA-F, HLA-G, HMBS, ICAM1, ICOS, ICOSLG, ID2, ID3, IDO1, IDO2, IFI27, IFI35, IFI44L, IFI6, IFIH1, IFIT1, IFIT2, IFIT3, IFITM1, IFITM2, IFNA17, IFNB1, IFNG, IGF1R, IGSF6, IKZF1, IKZF2, IKZF3, IKZF4, IL10, IL10RA, IL12A, IL12B, IL13, IL15, IL17A, IL17F, IL18, IL1A, IL1B, IL2, IL21, IL22, IL23A, IL2RA, IL2RB, IL2RG, IL3RA, IL4, IL6, IL7, IL7R, IRF1, IRF4, IRF9, IRS1, ISG15, ISG20, ITGA1, ITGAE, ITGAL, ITGAM, ITGAX, ITGB1, ITGB2, ITGB7, ITK, JAML, JCHAIN, KIR2DL1, KIR2DL2, KIR2DL3, KLF2, KLRB1, KLRD1, KLRF1, KLRG1, KLRK1, KREMEN1, KRT5, KRT7, LAG3, LAMP1, LAMP3, LAPTM5, LCK, LCN2, LILRB1, LILRB2, LMNA, LRG1, LRP1, LST1, LY9, LYZ, M6PR, MAD2L1, MADCAM1, MAGEA1, MAGEA10, MAGEA12, MAGEA3, MAGEA4, MAGEC2, MAPK1, MAPK14, MELK, MIF, MKI67, MLANA, MMP2, MMP9, MPO, MRC1, MS4A1, MTOR, MX1, MYC, NCAM1, NCF1, NCR1, NCR3, NECTIN2, NFATC1, NFKBIA, NKG7, NOS2, NOTCH3, NRP1, NT5E, NTN3, OAS1, OAS2, OAS3, PCLAF, PDCD1, PDCD1LG2, PECAM1, PGF, PIK3CA, PIK3CD, PMEL, POLR2A, POU2AF1, PRDM1, PRF1, PSMB9, PTEN, PTGS2, PTK7, PTPN11, PTPN6, PTPN7, PTPRC, PTPRCAP, PVR, PYGL, RB1, RIGI, RORC, RPS6, S100A8, S100A9, SAMHD1, SDHA, SELL, SH2D1A, SH2D1B, SIT1, SKAP2, SLAMF7, SLAMF8, SNAI1, SNAI2, SRGN, SSX2, STAT1, STAT3, STAT4, STAT5A, STAT6, TAGAP, TAP1, TARP, TBP, TBX21, TCF7, TDO2, TFRC, TGFB1, TIGIT, TLR3, TLR7, TLR8, TLR9, TNF, TNFAIP8, TNFRSF14, TNFRSF17, TNFRSF18, TNFRSF4, TNFRSF9, TNFSF10, TNFSF13B, TNFSF14, TNFSF18, TNFSF4, TNFSF9, TOP2A, TP63, TRIM29, TUBB, TWIST1, TYROBP, VCAM1, VEGFA, VSIR, VTCN1, XAGE1B, ZAP70, ZBTB46, ZEB1
